Source: Rummagene, which extracts columns of genes from supplementary tables. Genes are given as human symbols even where the study used another organism, and not in the table's order.

Genes (11): ERG, MITF, MUC4, CD34, MME, SMARCB1, GFAP, SMN1, PMEL, TFE3, ENO2
Column: 13000_2024_Article_1578.nxml-Table_1-Antibody

Paper: PMC11583657
